Paper: PMC4696308
Source: Rummagene, which extracts columns of genes from supplementary tables. Genes are given as human symbols even where the study used another organism, and not in the table's order.

Column: 12864_2015_2274_MOESM1_ESM.docx-0-Repeat_motif
Genes (16): GLS, UGT8, DOCK11, QPCT, CGA, AGA, GAA, FLVCR2, FBN2, GLYAT, GGT1, ATM, GGCT, TGM2, CAT, GCA
